Source: Rummagene, which extracts columns of genes from supplementary tables. Genes are given as human symbols even where the study used another organism, and not in the table's order.

Genes (1994): GDPD4 CARM1 RAB39A COMT NTPCR BTBD2 EYA2 CARS1 GJD3 TLCD5 ZSWIM4 CCDC57 LRRC4C MRGBP CRYBG2 ATXN7L1 B4GAT1 SLC2A6 RELT CLEC16A SMAD2 C11orf91 CORO2B EMP2 C8G GNB4 MPI SEC61G FBRSL1 AFAP1L2 CREB5 LRP5 ACSL3 FAM50B MINDY4 KCNB1 JARID2 TNFRSF10B DKK3 HDHD3 FAM110A TMEM230 BNIP5 INSIG1 SPSB4 GTF2I NAGS NOL4 NECAB3 TBCD ACOT11 MAFB GDAP2 CERCAM RCOR1 RASL12 CHST12 ZNRF3 KRT2 MYO18A ZMIZ2 ADARB1 WNK2 SS18L1 SUN1 ERBB2 USH1G PRDM11 LDHAL6B MXD3 BCR PIK3C2B KLK9 TFEB BRD4 CLCF1 DGCR8 TNFRSF14 LOXL4 SHISA8 PLEC LRRC8A SPI1 AJUBA COMTD1 KALRN VPS4A MDFI FGF18 FA2H TBX6 PLXNA1 UBE2G1 PLPPR2 SOX13 FOXE1 UCP2 BAIAP3 TPST2 CACTIN GRTP1 PDLIM4 RTEL1 TNFRSF8 KCNIP2 PLAUR SEMA4D OPA3 EMILIN3 ELF5 ANKS6 ADAMTS8 MCRIP2 DAAM1 HTR1D AZGP1 NBEAL1 RABEP2 GPRC5C ITGB1 HNF1B PLIN3 MESP1 AKNA RXFP4 INO80C HSPB1 ABLIM1 COPS8 LCOR ACTG1 TACC3 CLEC18B MRPS23 HHIPL1 DNMT3B ACE AGO2 PGF RAB26 SULT2B1 MYT1 KLK15 CHD5 ANKRD35 JOSD2 METTL16 CLDN4 DDX52 CELA3B IDI2 GPR146 LASP1 NTRK2 ANAPC5 PTGDS P4HA3 SACK1F ARHGEF16 NSMF MARCKSL1 PTPRF ARHGAP40 NPM2 HMSD KIF22 FBF1 BCAR1 DIRAS1 PALD1 LMTK3 LIF CAPN5 ADGRB2 MGMT MOCOS EPHA2 RCCD1 NPSR1 PRAMEF1 DNAL1 TCFL5 CDH26 YDJC SLC25A33 ABHD12 SLC34A1 GNA12 GATA5 NECTIN1 FAAP20 ACP5 MMP23B ADORA2A TMEM158 YIPF2 SPATA2L PLPP4 MYLK2 MYL7 PPP1R3D LTK CROCC SURF4 VOPP1 ACAP3 TMEM229B TCIRG1 XKR9 JUP LRFN4 GRK5 LGALS8 CDC42 CSNK2A1 KLHL29 CIRBP MCCD1 ASIC2 JDP2 ALDH3B1 CLIC4 SLC14A2 ZFPM1 TNFRSF6B PGS1 SLC13A2 SYT8 ATRN RASSF5 ZBTB7C SH2B2 ZC3H4 PTK2 SBF1 MAPKAP1 RNF175 MVB12B TNFRSF11A PIEZO1 VEGFA PPP2R2D SMAD6 MYLK SLC18A1 CBLN1 HELZ2 BDKRB2 TOP1 ANO5 CCNK SLC45A4 WNT11 ENTPD2 LMAN1L TULP3 STK32C SNX9 NINJ1 BANP COX7A2L TSLIG3B ZSCAN10 GRM4 ARFGEF2 SHF PRR7 GRID2IP VPS28 CCM2 NRARP MATCAP1 EXOC3L4 PDIA2 SNX10 UPK3B CRACR2B CAMK2G RAPGEF4 COLGALT2 MAMLD1 SH3PXD2B NOL3 AOPEP KCNS1 SWI5 CACUL1 ZBTB43 KIAA0232 PLEKHG5 CTBP2 ADGRG1 TOGARAM2 ELL WDR45B ATN1 STEAP3 CAMTA1 PGAM2 MBD3 ACTB ABCC1 CEND1 PANX1 SNAP47 GALC ARHGEF10L ANXA11 ERG FAM3C DAGLA COL9A3 RPL18A ADISSP AQP1 FREY1 IL16 IL11 IGSF9 SERINC2 ARK2C IQGAP1 TNS3 EGFL7 ACKR4 GCHFR VAX1 U2SURP PHYHD1 EGR3 TSPAN13 F2RL3 PIK3R2 SGMS1 C15orf62 MYBBP1A SLC30A2 ADGRG7 SPECC1 RAB4A PEX10 KBTBD13 FHAD1 ANKRD63 HSPA12B ARL2BP MERTK SLC22A17 ADRA1D ATP12A PDGFB DNLZ NFE2L3 RSPRY1 ZMIZ1 LRRC56 TTC16 SLC12A7 ZNF414 S1PR4 CHRNG POLD2 DLG1 ABTB1 RHOD RNF126 ALK LDLRAP1 YWHAE C11orf58 NKX2-2 NANS BCKDHB TRABD2A PLD5 ADRA2B GNAZ USP7 GRB10 RERG LSP1 WWC1 MRPS22 BTBD16 RPEL1 SLC51A SLC41A3 ABCG1 PCK1 HIF3A CARD19 PAX2 RHPN1 NGF PLA2G2C RAD23B NMRAL1 HSD17B3 MOB3C POLD4 ESAM OTUB1 ARHGAP23 ZBTB48 STAR PRODH CLSTN1 GJC1 OCA2 EPB41L4B PMEPA1 PEBP4 PARD6B CCDC88B RHOG CCDC33 DSC1 SCARB1 MAOB PRSS8 DNAH5 AIFM2 DYNC2I2 FJX1 ZNF79 AHDC1 TMC5 RMI2 PDSS1 TIFAB LMTK1 GHRHR TSPAN4 TMEM87B COX8A NOTCH1 LCN2 DYDC1 GALNT17 MED11 PSMB7 AJM1 EFNA2 RGS10 PHLPP1 SLC25A1 YBX2 RBM38 DHX35 HSPA5 SH3BP4 NENF KANK3 SLC17A9 MPRIP HID1 LOXL1 S100A6 PLEKHA6 EEIG1 SDC3 CYBA ZNF628 HPCAL1 NFATC2 ZBP1 IRF7 SYT11 CCL22 POU2F3 PRSS38 FCRLB EVPLL PIK3R5 SIN3A TRIM11 FIBCD1 MAFG SAMD10 WDR38 KLF4 ACOT7 MUSK FOXK1 PLA2G15 HIVEP3 C11orf86 ADAP1 ARHGEF26 RASD1 LIMK2 NECTIN4 RIN1 CARD9 GRIK4 EPS8L2 SCNN1B MED15 DOCK5 SHISA4 AMN CYP26B1 SH2B1 PHF19 DENND2A COL4A1 TNFAIP2 ZPLD1 ATF3 KCNG1 GALNT14 CRAT RHBDD1 MYEOV NIPSNAP2 SPINT1 WNT7A CRIM1 BCAR3 FAM78B NPBWR1 LTBP2 DDX25 ARAP3 STMN3 SGSM2 NANOS1 SSTR5 TXNDC5 NKAIN4 TACC2 ALOX12 KLHL36 CELSR2 APCDD1L RALGDS SNAI2 FKBP5 ADAMTS14 TSKU HOXA7 SOX2 PHLDB1 AGPAT2 ITPKB PDK2 SDK2 CST5 UROC1 CDH2 SLC2A4RG HYCC1 STPG4 PNMA8B EGFR RRAD GNPAT KCNH3 PRMT8 PSMB1 CHST15 RNF208 TRPV6 N4BP3 GPR142 GPR176 XXYLT1 PDE4A FSCN1 PPP5C PDZK1 GPNMB FGFRL1 PIGT C16orf54 MVP PTPN3 GPR137 LHX2 ADAM8 C6orf132 MMAB TMEM132A PRPS1 SCNN1A NDST1 ANGPTL4 CDT1 COBL MEDAG DGAT1 RXRA EYA3 RRAS2 CFAP92 CDCP2 CERS4 GHSR SORBS3 SYT15 SERPINF2 LBR PDXK HSPA12A CENPT WIPI2 NTN3 PIDD1 CDK5 SLCO4A1 EVI2B TEDC1 LINGO1 BAIAP2L1 TIMP3 PEDS1 NCS1 CD3E TP53AIP1 PTDSS2 CAPS ZNF423 PLEKHG6 MPHOSPH6 DYRK1A ARID3B CYC1 SUCNR1 FEM1B FXYD6 RRP12 ST3GAL4 PML DSCAM ZNF254 MARCO DRD2 APLNR DCP2 PLCH2 VAV3 PPFIBP2 MAPK11 CASZ1 PAK1 DNAH11 DST DNAAF19 CYP2W1 AIF1L RNF223 ZNF276 ATRNL1 BOK SUSD2 TNS4 KCP ADAD2 DDX31 HM13 TCEA2 OLFML2A TMPRSS4 TRIM29 KRT7 IGFBP3 C20orf173 ISCA2 PXDN EPHA1 UTRN ANGPTL2 CISD3 TBC1D2 TGM6 SLC61A1 FBLN1 ETAA1 TMEM204 TCOF1 TMEM61 GINS1 RASL10A RGS9 TTYH3 EXD3 MEF2A PCDH1 DRGX POGLUT3 NODAL HS3ST6 NCOR2 LAPTM5 PWWP2A HRC CCDC81 CSE1L BLMH DHRS7C SCARF2 GCK LRATD2 TOX2 SCNN1D NRXN3 DEFB132 PARP10 ASPNAT LRRC49 ABTB2 EGFL6 FUCA1 ITGB2 BDH1 WASF2 TMCO4 SPHK2 ADAT3 CATSPERQ SAPCD2 IGF2 ARID3A OGDH MIMS2 TRIM59 PYGB PPCDC BCL7A TSEN2 YWHAZ CTXN1 GRIFIN SLC35E1 SLC28A3 DISP3 RUNX3 FAM107B ILDR1 LMX1B EHF PALMD EHBP1L1 RASGEF1A CRTC1 GTF2IRD1 ATP2A3 EGR2 BCAM OAF RPS6KA4 UBE2I ALKAL1 CARHSP1 SEC14L5 NOXA1 SH2D4B CDR2 PRM1 TAX1BP3 ZNF133 MDGA1 IRS2 RNPEPL1 KLHL38 EHMT1 SEC16A KSR1 LFNG CCND2 PHPT1 ACSS1 THAP4 FLII MAGOH MED4 ST6GALNAC4 RFK C20orf141 CBFA2T2 XPO6 RBCK1 UBE2O TPM1 TMC1 SLC15A1 IQANK1 SOX7 PRRC2B SMOX MLC1 CNIH3 SLC38A6 MCF2L2 RPS6KL1 RTP4 ALDH4A1 P2RY6 MORC2 C7orf25 E2F2 CFAP65 KCNC4 LY6D FAT3 OSTF1 BRD3 ABCA4 PSMA6 GAS1 RASSF2 UNC13C RAC3 CNRIP1 LOC102724652 PIP5K1B LMX1A NDUFS2 KRT79 DENND5A RHCG TUBB4B VAV2 DAGLB PTGS1 AAAS B3GAT2 NAV2 PLXNA2 GINS3 PTPN1 REEP4 ARHGAP27 KAZALD1 CD276 PADI1 MELK LRRN4 KRT13 FAM174A GPR4 NAPSA TIE1 CACNG4 MGLL ARPC1B ZDHHC22 ORMDL3 SNX33 BIRC7 COL5A1 TRAF2 SWSAP1 PIMREG VWA1 VDAC2 FBXO28 XPA FXYD4 ASCL5 CHST3 HAP1 PCBP3 DLK1 DEDD2 CDC42EP3 MPND RPN1 MED12L GDPD3 CCKAR INSYN1 GNA14 ORM1 FOS ZNF710 BICRA JAK3 NAIF1 ARHGAP1 TSPAN14 CDH22 HS6ST1 METTL27 SKIC8 MPEG1 SLC25A45 SNAI3 RFC3 BCAT2 CABP7 RCOR2 PNN CST7 NPAS2 FBXL16 C1orf74 CIMAP1C STRA6 SFXN4 HK1 RASL11B ATF1 ASXL1 VAMP3 PREX1 FABP6 SPEG RP1 RAB11FIP4 RAB11A CAMK2A SP6 MAP2K2 TGFBR3 BNIP3L TACR2 SHROOM2 COX8C CDH19 FGD4 HDAC9 ZBTB8B HES5 ABCA1 NEUROD6 TNFRSF18 KLF5 ARHGEF3 TTC39C SUDS3 PLEKHG4 CRIP2 EIF3A HAGHL PDLIM1 SLC4A9 SULT1A2 PNMT MBP SPACA9 PHF2 ZNHIT1 AHNAK2 TGFBI VPS18 ADCK5 EIF2B2 EEF1G RHBDL1 SLC28A1 ASAP3 CTSZ ACSF2 DDIT4 ITGB4 RASIP1 TPPP3 EDN2 PITPNM2 CYFIP1 ATXN3 GPSM1 AKAP13 SLC16A12 SLC6A2 CYP2D7 TLR4 LMNA SLC12A5 IFFO2 MACF1 DCC NIBAN2 SLC25A34 ZFAND5 KCNJ15 LAPTM4A B4GALNT4 HIF1AN LRRC20 NOXO1 NFIA FOXC1 DPP7 ATPAF2 LBP UAP1L1 GAL3ST4 RP1L1 RNF24 GNG13 NCEH1 STOML1 CRTAC1 CTNNBIP1 KCNN3 PPP1R14C SH3TC1 LIPC SOHLH1 SIK1 UBALD2 LAT2 FADD GADD45B CSF3 GARNL3 QSOX2 KMT5C FBP1 DNAJB2 DNAJC5 GPC4 POLE2 DOK5 PRUNE2 ADCY5 BAIAP2 S100B C10orf105 ADD2 CSNK1D RGS3 SLC45A3 AMER3 TRIM8 CDH4 CEL PRNP ARPC2 BPI N4BP1 MAP2K7 CDH13 GATD3 C3orf80 TRPV4 CAMSAP1 BCL10 CDA MAP4K2 HSD3B7 ANKRD65 ABHD4 CFAP77 GNB1L GPR17 ADAMTS7 NES AP2A2 HRAS ADAMTSL5 TPM4 TALDO1 EPHX3 TOR4A SLC9A1 QRFP CT47B1 PRKAG2 GPR153 GSE1 SNCG GAS6 SPON1 CARMIL2 IPPK CA9 SYT12 RAMP1 PRCD CCNA1 NUBPL RPS21 SH3GL1 ABHD16B TMEM95 QSOX1 SACK1D SSTR4 ADCY1 MKNK2 EVA1B YPEL1 WNT3A CASTOR1 FADS3 ZMYND19 GIPR TOB1 FBXO39 ELF3 CASQ2 BCL2 BICD2 PTK2B TOR1B SEMA3F ARHGAP22 PCMTD2 GJA3 TNFSF8 CLPTM1L PRDX5 SLC47A2 SCUBE3 PRR35 C19orf25 ZCCHC14 DENND2D QPCT SLC2A8 PPP1R15A GRID1 AMFR RTL10 NFE2L1 KLF11 GSDME STX1A PFDN1 SLC22A2 LHX6 PERP C10orf62 FRMD3 HSD11B1L DNASE1L2 GFUS NUDT8 FUZ STRA8 ASPSCR1 OVOL1 NTRK1 AEBP1 MBOAT2 CNBD2 CPXM1 PRSS27 BCAS4 LRRFIP1 AXIN1 CALML5 CEMIP2 EPHX1 EIF2D SLC7A13 MYO16 PANK4 NAT10 PXN ASL GTSF1L ZBTB16 SPOCK2 INPP5D IRAK1BP1 SEMA7A TAS1R3 ZNF768 ERICH5 SHLD1 PRKCH NDUFB10 MOV10L1 CUL1 TMEM50B CATSPERE GALM MYO1G KIAA1755 SMAD3 TRIB3 NOL12 OSBPL3 PFN3 PLEKHO2 TLL2 ICAM1 RAPGEF1 SLC22A11 ZBED2 ODF2 FCHSD2 TEAD3 NHSL3 STK11 GUK1 SLC38A4 PTGS2 GRAMD4 TRAF7 TMEM134 GATM THRA CDH5 DUSP8 KIF21B VSX2 ARF1 NR6A1 RUNX2 RAB27A GCOM1 ATOX1 XPNPEP1 ABL2 CDC42BPG B3GNT5 CH25H RBPJL DVL3 LHPP SNX29 ORM2 MGAT1 CD40 KCNQ2 CCDC9B P3H4 UBXN11 TBX1 RCBTB1 NRSN2 PWWP2B CRB2 CD247 ATAD3B LRP6 TENM4 RBP1 TLE3 SDCBP2 VSIR PROM2 RNF224 IL1A EPB41L1 RPUSD1 AMPD3 LAMC1 AKAP11 OAS2 NPY5R MAB21L4 RGMA GFOD1 ABCA2 BRD1 KIAA2013 TRIP10 PRAM1 INPP4A TFCP2L1 TRIM42 DLG5 SLC48A1 ACAA2 DNAJC5B RBM4B SNN PODXL2 GRAMD2B ELFN1 SUSD6 DDB1 DDX19A DLX4 G6PC3 TGFA TLE6 CDC42EP1 PLCD3 NCF4 CDAN1 DAB2IP BMP7 MYCBPAP KCNS2 CHADL PMAIP1 INHA ATP8B3 RHOV FUT5 RIPOR3 ALCAM TMEM63A FUT7 REEP6 CLIC3 DMPK ISL2 NTNG2 HAPLN3 ESPN ARHGAP20 SEMA5B TCF20 MUC6 ELOVL3 FOSL2 FAM78A ANXA1 SMIM5 LITAF PRSS22 BLCAP GAS7 PHETA2 SIGLEC15 IFITM10 PAPLN SCYL1 GFRA4 APRT ABTB3 MORN5 NEDD4L PHACTR3 CTDSP2 HES2 SPDYA PACSIN1 USP47 CTNNBL1 TFR2 ERF DIP2C MUC5B TMEM265 ADORA2B TP53INP2 ASB7 SLC29A3 CITED4 SLC35F6 FSTL4 WSCD1 CIB4 ERN2 ITGA7 SLC39A13 S100A10 USP40 TMEM38A BLVRA EEF1A2 TMEM151A CARD10 AQP11 GPR88 ID1 NPY4R PEMT TP73 NXN ADNP ZFHX3 TONSL NELFCD SUGCT MTURN ACACB PTBP3 GLIS2 BMF BRI3 CYP11A1 IGFL1 CFD VSIG8 HS3ST3B1 SPNS2 ELOB DVL1 NACAD SEMA6B MAGEF1 VXN DLX3 KRT80 HCN4 ASB13 GAS2L1 ANO8 DGKZ LLGL1 RAB17 NACC2 COQ4 NDST2 OSGIN1 APC2 WNT7B ZBTB45 DUSP4 ALKBH5 ADAM33 CTSH COX4I2 AMOTL1 SOCS1 IZUMO1R EPN2 MTCL2 NOVA2 ARL4A FAAP100 SOX8 JPH2 PLA2G4E SERPINF1 ART5 DAD1 BMP8B DISP2 TSC22D3 LRRC1 NTMT1 AHNAK LPO BARX2 ASCL2 RNF217 TRIM32 NFKBIA TBC1D10C EFS USP2 RPL3L RDH13 PARN ZBTB44 STK35 RAB27B IL40 TMEM141 SST KCNQ1 SCHIP1 BAG3 SH2D6 VSTM5 PPP2R1B LAMA5 PLAC9 PPA1 WHRN ENGASE CHCHD6 CAMKK1 TMEM190 HEXB COMP LRRC10B NID1 WDR31 MSLN FGD3 TXN NINL ZBTB7A RERE FGF22 LCP1 ZNF692 TNFSF15 SOCS3 SLC71A1 ADRM1 GFI1B MYMK PICALM NGFR SLC12A4 SLC52A2 ICOSLG C11orf68 SEMA4C HOXA4 MRPS10 HBEGF PARL SPC24 UBASH3B TPRN MMP17 CHGB MROH6 SPMAP2 NRXN2 C8orf74 SULF2 CLMB AKR1E2 PAQR9 CD300C SPIN1 TWIST1 MINK1 CD9 IFNGR2 EHD1 DRC3 PER3 SLC5A11 NR5A1 SMNDC1 SLK MELTF SUN2 CTAGE1 RASA3 ANXA2 KRTAP4-8 CSNK2A3 DEGS2 ANKRD2 CYB5D2 AVP EIF4EBP3 LTA4H KDM4B GDF10 ULK1 CDKN1C MECR CFAP74 GRAMD2A LCN12 P2RY14 CTSD SMAD7 UTS2R FAM131A TGFB3 YKT6 SLITRK6 CIZ1 TEF DNAJB5 ITGB5 FOXK2 MEOX1 BHLHE22 FNBP1 SYNDIG1 SYCP2 KCNH2 ANK1 RCSD1 CSTA FAM131C THBS2 PTPRH PRAG1 USP6NL RNF13 CUX1 IL38 MNT DIABLO TP53I11 TMEM92 CDC25B ABCB9 ARAP1 INTS1 ANXA13 GPRC5A SPP2 SIAH3 TGM2 PMS2 GSN HMHB1 SEMA4A TSG101 CHST14 EPHB3 CABLES2 PFKP PDE4DIP ATP6V1H TNFRSF10C HSD11B2 SDC1 DENND3 EXOSC2 PDP2 TAF1B ARTN MED27 PAK6 CBX8 SARDH CIMIP1 NOL4L FOXL2NB CELSR1 VDAC1 RAB22A KCNK7 SYNE3 CCDC85C ZNF251 VPS4B MAP3K14 CD82 PSTPIP1 ST14 ZNF624 RAI1 JMJD8 NUAK2 ARC DNAAF9 CAPN2 LTBP4 GJC2 SLC49A3 IRF1 GREP1 ETV5 SETBP1 MESP2 INCA1 KLF13 AKAP6 DERL3 RUNX1 PANK2 NRGN LAMC3 CXXC5 CRACDL TRAF4 DPEP1 COXFA4L2 ADRB1 NDRG4 FBXO43 ZDHHC11 CD151 MBL2 CST9 CPN2 COL7A1 CTH AK1 POLR3K SLC15A3 ABR ARHGEF4 FAM186B SLC7A7 MAFK TIPARP CBX6 GPC1 RASGRF1 ASAP2 ENTPD8 ZNF736 VSIG10 ANGPT4 KATNAL1 VASN TCF7 ZFTA ETFB RPLP2 TRIM62 CES5A ABAT HAPSTR1 C1QTNF1 OASL SLC4A11 PPIF TMEM250 TNFRSF4 MYD88 NUDT7 ZNF367 CABLES1 PAPPA2 SCGB1A1 TSPEAR RGS20 LTBP3 SCAND1 IL19 CA12 PPP1R15B CHST6 SAMD11 TMEM170B DNAJC18 ENDOU ADA BCL7B GATD1 NR4A3 KAZN SH3TC2 TMEM125 ARL2 TSSC4 SLC60A1 CPNE2 DACH1 PRMT2IP ABCB5 MICALL2 CAMK2B ALAD OPLAH MUTYH RHOU IL36RN HOXA1 TMEM45B FAM53B SIRPA VPS37B MN1 ZCCHC3 CD47 NRROS GAPVD1 SBNO2 SIGIRR KCNJ12 NEK6 MANBAL FLYWCH1 VWF KRTAP5-6 NHERF2 ISYNA1 SLC12A8 HR JMJD7 LGALS1 SRPK3 SHCBP1L TM7SF2 MCFD2 MESD MGAT3 GPER1 ZNF469 GLI4 OXLD1 SLC5A10 CISD1 TMEM120A ANKRD9 KIAA1614 LIPH UNC13D CDH9 PSCA SSH1 EED SPRED2 SLC2A4 SERPINH1 TMEM121 NTSR1 SH3BP2 MACROH2A1 FGFR3 IER5L TNIP1 PKP1 GLTP DUSP15 CLIP2 NKD1 GUCD1 MYZAP SYNGR3 SERPINE1 CABYR TTBK2 PDZD8 ECE1 PLLP GGT6 TRMT61A FOXRED2 RNF212B RNF225 IFITM1 KRABD3 ATP5F1D PGAP2 AQP3 A4GALT GIPC2 C1orf198 HOXA13 DAPK2 PIM3 R3HDML OTOS AGAP3 STAG3 TKT PSMG3 LRRC43 TUBGCP2 LHX3 DNAH10 DENND10 SYNJ2 GPR20 SLC16A5 SART1 NFATC4 BAIAP2L2 GOLGA7B CHAT UCKL1 PGAM1 CORO2A KRT19 CMIP MEIS3 ISG20 NFATC3 RPRD1B FOXD1 CSRP1 ACTL7B CAVIN4 TOR2A PACS1 MAD1L1 ELANE KCTD11 SCN2B SDK1 DIPK1B TRIM14 COL21A1 PLCB4 PPP1R16B NOL11 FMNL2 KLF6 IRF6 AJAP1 SYK ZAN TENT5B TST EBF3 SLCO3A1 MAPKAPK3 PPL LYRM1 SOST TMEM184A PDE2A PTK6 TNC EPC1 MEGF6 TSEN15 P2RY2 FLRT1 MYO7A KCNN1 STXBP2 PHLDA2 PLA2G4D PIP4K2A DLGAP4 MUC2 FHOD3 MICAL3 MAMDC2 SACK1G DNMT3A CDH15 ZNF771 FRMD4A CRIP1 ALS2CL RBBP8NL SLTM ASS1 NEURL1 LKAAEAR1 LIMK1 EPHA6 C20orf144 PRSS36 CCDC3 DUSP5 TGFBR1 PTGES METRN NLRP6 CD93 C20orf203 GABBR2 ITPRID1 CCL26 VCL AHCY PRAC1 RB1CC1 NPY4R2 LPAR2 NAP1L4 EMX1 CCDC183 CFAP91 LPIN1 PBX3 SREBF1 LMO1 MTSS2 TRAF1 CST6 CYTH3 CALCRL FCSK SMPD3 PTPN12 ZP3 EHD2 PAX7 MOB2 RANGAP1 PER2 SLC22A3 MST1R COL13A1 FOXS1 ALDH3B2 ADAM10 KYAT1 SNAI1 LGALS3 SRC TTC12 UBAC1 ITCH SRRM3 PDGFA CLUH C7orf33 ABHD17C VASP PTGFRN SRMS ZMYND11 SLC25A25 IFFO1 SLC67A1 COL18A1 KCNMA1 S100A8 DGKD GIT1 SPSB1 CEP250 DAP RPAIN TEX44 NTN1 TNRC18 RPS6KB2 MLXIPL PPM1F TPCN1 EVI5L KRT9 FAM178B SUSD1 ZNF316 PPP1R21 KRT36 FAM20C RAC1 UCK1
Column: supp_gad.306241.117_Supplemental_306241_TableS5.xlsx-H3K4me1_R2_Genes-Gene
Caption: Supplemental Material

Genes (238): RPL14 RPLP2 SRSF11 RPL34 SGPL1 SKP1 NMNAT1 STAU1 EEF1B2 MYO1C LARS1 RPL12 AIMP1 MYH14 DDX24 NCAPD3 RPL15 RPL28 ILF3 RPL29 OAS3 TWNK H1-10 CAD RPL4 MYO1E MAP7D1 DARS1 RPS3A TPM3 HNRNPM ABI1 BAZ2A HMGA2 XRCC6 CHMP4B CAVIN1 LARP1 H1-2 RBM39 RPL13 IGF2BP3 RPS16 MYH9 EXOSC5 STAU2 SDCBP MYBBP1A CMAS HELZ2 RPL27A CCT4 SRP14 RIOX1 HNRNPDL EPRS1 RPL3 RPL31 TAOK3 RPL7 MDN1 HNRNPA2B1 RPS7 ITGB4 ILF2 ZFP30 UBAP2L RPS12 RPL18A RPL23 RPL27 TRMT10C PUF60 GTF3C1 ATP5F1A EIF3A TMCC1 RPS23 RPL30 LAMC2 RPL35A RPL37A RPS2 MYH10 MYO5A RPS14 RBM34 ANXA2 HNRNPF CSE1L RPSA EIF2S2 RPL7A EEF1E1 DBN1 FRMD6 ACIN1 TOP2A RPL19 BRIX1 ATAD3A ACLY EXOSC7 GNL3L CPNE3 COIL SSRP1 TUBB4B RPL11 H1-3 RPS17 RRBP1 IFI16 HMGA1 DNAJC9 RPL17 SETX IMMT NUMB PGAM5 NSUN5 RPS15A RPL5 NUMA1 RPL21 RPS8 PGK1 RBM28 EIF2S1 BCAS2 RPL32 WDR1 RPS6 NUCLEOLIN SNRPD1 SUPT16H LUC7L3 HNRNPH1 RPL8 PRDX1 PPP1CB CKAP4 DNAJA2 RACK1 PURB CDK1 RARS1 RPS5 MYO1D RPS25 RPL9 RPS13 KARS1 TPM1 H1-5 LRRC59 DAP3 CAPRIN1 RPS3 EIF4A1 DDX21 PWP1 BAZ1A SNRPD3 CNBP WDR36 STK10 PTGES3 ALYREF RNPS1 RPS11 DPM1 KPNA2 RCC2 IPO7 ATAD3B SRSF4 RPL10A COPG1 TPM4 DAXX RPL23A RPL18 TARDBP NIFK RPS9 DDX17 SND1 TRIM28 PPIG RPS20 IGF2BP2 EIF4A3 RSL1D1 RPS18 LACTB TAOK1 RPL6 CAV1 POLR1C HERC2 TP63 NONO RPLP1 MOV10 LYAR RPS24 NOL9 RPS19 MYL6 RPL35 DHX37 FBL MYO1B EBNA1BP2 PCM1 RPL24 GEMIN4 OAS2 GZF1 LAMA3 SRSF1 NFKB2 MRM3 RPS10 YBX1 EIF3D ARHGEF10 HNRNPU APOBEC3C RPS4X CHLSN ABCF1 SUGP2 HERC5 TUBA1C RPL13A GCN1
Column: supp_gad.306241.117_Supplemental_306241_TableS4.xlsx-Table-256_common_elements_in_both_IP-KMT2D_and_IP-p63_in_undifferentiated_NHEKs
Caption: Supplemental Material

Genes (237): PA2G4 MYH14 IGF2BP3 RPL31 TOP1 EBNA1BP2 HSD17B4 STK10 SERPINB2 LARS1 NUDT21 PUF60 LAMB3 RPN1 ILF2 CAV1 DDX17 RPL7 DPM1 LYAR HNRNPH1 CNBP DNAJC13 RPS16 TKT RPS28 RPL15 RPL29 EIF6 RPL34 MYO18A CMAS RPL30 RACK1 RPS7 SMARCA5 FARSB TECR IGF2BP1 RPL17 EFTUD2 RRBP1 RPL35A EIF5B CSE1L LAMC2 APOBEC3C CAST NAP1L1 GSTP1 H1-3 NUCLEOLIN DNAJA2 RPS18 RPL37A PPIA RPL14 RPL10A RPL7A TPM1 CKAP4 RBM42 PURB RPL3 POLR1C PRKDC MX1 STAU1 ARPC1B EIF2S2 TCP1 RPS15A PLRG1 RPL9 YBX1 EEF1B2 ABCE1 ISG15 RPSA IFI16 RPS25 SGPL1 IGF2BP2 ACAD11 MRPS27 RPL21 EIF4A1 LAMA3 RPS14 MYH9 CPNE3 HECTD1 EEF1E1 XRCC6 HERC5 NIP7 MRPS9 RAB7A SKP1 GNL2 PGAM5 RSL1D1 MYO1C TPM3 TPM4 IPO7 HNRNPM PCM1 COPA OAS2 RPLP2 RUVBL1 HNRNPA2B1 RPS24 FASN HDLBP ANXA1 RPS19 ANXA2 HP1BP3 PABPC1 U2AF2 RPS8 RPS5 SND1 MDH2 SLC16A1 RPL19 LUC7L COPG1 RPL27A DROSHA RPS13 PYGL ABCF1 ILF3 NOP58 FARSA IQGAP1 SNRPD3 RPL36 RPS10 RPL4 RPLP1 RPS27L CFL1 RPL27 RARS1 MYO5A H1-5 PURA TAOK3 SNRPD1 RPS9 MYO1E LRRC59 POLR1B HSPA8 RPL8 HSP90B1 RPS4X RPS20 PAK1IP1 RPL18A TMCC1 C1QBP OAS3 SUPT16H FRMD6 MYBBP1A ITGB4 TMOD3 MYO1B CDK1 PRKRA GCN1 KARS1 RPL13A HERC2 RPL6 NPM1 RPL35 MAP1B DAP3 RPL13 MACF1 PHB2 CAD SRSF1 MYL6 HEXIM1 RPS23 RPL24 TP63 IMMT AHNAK RPS3A SRSF3 RPS3 RPL11 RPL32 DARS1 HMGA2 RPL12 LARP1 RPS17 MYO1D DNAJC9 NMNAT1 DHX9 RPS11 NOP56 MAP7D1 RPS2 MYH10 DDX24 RPL5 RBM28 CAAP1 CAVIN1 UBR4 H1-10 ATAD3B RPS6 HSD17B12 RBM39 RPL23A PTMA RBBP5 SDCBP ATAD3A KRI1 FSCN1 RNPS1 RPL18 RPL28 PARP1
Column: supp_gad.306241.117_Supplemental_306241_TableS4.xlsx-Table-254_common_elements_in_both_IP-KMT2D_and_IP-p63_in_differentiated_NHEKs
Caption: Supplemental Material

Genes (973): TRIM5 MRTO4 PARP12 HSP90B1 PSMA5 MPHOSPH10 DNAJB1 P4HB HNRNPU SRPK1 SMTN MROH1 HARS1 DDX31 H1-5 NARS1 RECQL USP14 AIMP2 SMARCA4 DNAJA2 PES1 SNRPC U2AF2 ATP2A2 SACK1G JUP RPS8 AFG2B DCTN1 TMEM214 DKC1 ZFP36L1 PSMC5 GTF3C4 PLEC DHX30 DENR LMNB2 DDX24 LGALS7 NPM3 GAPDH EIF4G1 RBM14 HACD3 CAST MX1 ERH RPS4X NAGK PRPSAP2 DHX9 NIP7 CTTN LARP7 RPL18 CAPNS1 GLYR1 CARD10 UBA1 OAS3 EXOSC6 RUVBL2 RPL32 SMURF2 HARS2 MAPRE1 DNAJC7 RPS9 MAP4 TBCB LAS1L LRRC40 CDC37 MX2 ACADVL RPL28 OTUB1 WDR5 CLTC EXOSC7 SF3B3 PSMA3 NCKAP1 S100A11 TMPO EIF4G3 EEF1B2 DPF2 PPAN ATAD3A RPLP2 DPYSL2 EMD PURA EIF3J ESRP1 ANXA1 CSE1L PPP1R12A MATR3 WDR3 DDX5 AIMP1 TLN1 COPB2 HGS CUL1 PLIN3 PSMD11 TARDBP IRF6 CORO1C PRPF19 PML PDCD5 FLNA EIF3D TRIM32 NAP1L4 DDX23 IGF2BP2 KRR1 PPP2R2A DCTN2 NME2 PUSL1 PRDX1 DBN1 HSPH1 AARS1 ATAD5 MTDH NAT10 PDCD6IP ESYT1 ARF4 FTSJ3 XRCC5 LEMD2 SRP19 MEMO1 PPP1R13L GFPT1 BUB3 SRP9 EEF1E1 CAPN1 AP3D1 HSD17B4 EFHD2 CAVIN1 IPO4 IL1A TUBA4A BAG3 PPP1CC HPSE FDPS H4C1 DDX39B RPL13 BZW2 PRKRA NOP58 RRP7A TUBA1C LGALS1 RPL24 ATXN2L THOC5 SRI MYL6 NUP160 EIF4A3 EXOSC4 EEF1D VCL UBE2L3 SSRP1 NOL6 EXOSC8 DDX54 DYNC1H1 DDX20 FLII TUBB DDX18 ZNF326 STAT1 RAD50 UBA6 TXNDC17 HNRNPA2B1 RPL10A PBRM1 PHB2 H3C1 TUBB3 MYCBP2 AP1M1 ATXN10 TGM2 ENO1 PRKCI CCT8 HERC2 RTCB RSL1D1 LRRC47 TBCD IDI1 RPL7L1 PWP1 WARS1 S100A10 PRDX6 SMC4 STRAP IFIT1 HDGF PDCD11 SUN1 CAD RPL17 CDC73 ADK GOPC IRS4 RPS27L RBBP4 HSPA4 RTKN LUZP1 H3-3A CALD1 AHCY SNRNP70 RPL6 ARHGEF1 DIMT1 SLC25A13 GAR1 MACROH2A1 RPL10 GTPBP1 DDX3X BANF1 SEC24B ARFGAP2 YTHDF2 SKIC3 DDX6 CACYBP YBX1 EZR ARCN1 PYGL RALY WDR6 SF3B4 RPS16 EXOSC9 EIF2S2 RPF2 PRP4K EIF4A1 PCBP1 CKAP4 RPS3 RRBP1 TUBB4B CALU MVP GNL1 EIF4E ATAD3B MYOF DOCK7 PRMT5 TMCC1 NHP2 PPA1 RPN2 NIFK CKAP5 RPS23 EBNA1BP2 LARP1 ACTR3 G6PD PAFAH1B1 TRIM29 PGAM1 DAZAP1 STAU1 HSP90AA1 PYGB RCC2 MTHFD1 NCAPG RPL21 RPL34 PRPF3 PABPC4 SPATS2L PGAM5 GLUL IPO5 LAMB1 SRSF4 SRRT TOP1 ASPH ARFGAP3 EWSR1 ACTN4 ANXA5 PSPC1 RPL27A ITGB4 NOC2L SKP1 HNRNPAB NUCLEOLIN SSB PPP5C KARS1 HSPA8 CSNK2B USP15 RPL8 HNRNPUL1 RIGI STAT2 RCL1 PFDN4 RPL13A EPS8L2 LYAR PKP2 NUP205 NAV1 RANBP1 CAPRIN1 C11orf98 ARPC5L LTN1 EEF2 TCOF1 SON GTF2F1 DLAT EIF1 SFN VCP LIMA1 TUBB8 MRPS27 UGP2 DNAJB6 RPL9 RACK1 ZNF207 YWHAB ASCC3 SEC31A COL7A1 RPL12 CBX3 CAMK2D AKAIN1 SRRM2 VPS35 DHX15 RPL15 HYOU1 EIF3L HNRNPH1 S100A6 CPSF7 RRP1B CNDP2 SEC24C CPNE3 AKAP8 MYH9 RO60 SPATS2 EIF2B1 MYO1C NACA MRPS14 PPIA CDC5L RUVBL1 MDH2 ZC3HAV1 DHX57 BMS1 GSTP1 DST ALDOA FXR2 RFC1 IARS1 PUF60 MYO1E SF1 ACP1 SACK1B EIF2B3 SRSF9 ALDOC H1-2 MAP1B ADSL ARPC2 PWP2 RPL7A SACK1H RPS29 STIP1 KMT2D FDFT1 SRSF1 MAGED2 RPS13 HNRNPA0 NPM1 PEA15 NOP56 DYNC1LI2 YWHAG PHGDH FARSA DPM1 CEBPZ SUPT16H SNRPE DDX17 CSDE1 EPRS1 MACF1 RRP1 PA2G4 NOP2 SMARCC1 IKBKB ILF3 EIF2AK2 ACTN1 ABCE1 MSN KRT18 RPL4 RPL35 FEN1 PCM1 FLNB DDX27 USP5 RPL35A CTNND1 COPG1 TWF1 TBCE NUP155 DDX60 PNN CAND1 RPS24 MIF LAMB3 TUBB4A RPL7 PPIG AP2A2 AKR1A1 DUSP14 NCLN FSCN1 EIF3G GTPBP4 UPF1 LRRFIP1 DDX56 DLST SRSF7 PDLIM7 ANXA4 COPE RANBP2 PTCD3 SNRPB2 CCT4 PRMT1 RNH1 ALYREF RPLP1 PDIA4 ASPM EPPK1 SEC13 TPM1 UBAP2L CDK1 DYNC1LI1 DHCR7 PDLIM1 RBM17 AIFM1 PLS3 NF1 PRDX2 POLR2A KPNB1 NUP133 HSPA5 WDR36 AHNAK2 HNRNPD LRPPRC RPS27 VIM ZNRD2 SPTBN1 PDIA6 ZC3H7B WDR12 PUM3 TRIM28 CCT3 LAD1 KPNA1 GNL2 TARS1 SUGP2 SMARCE1 ACTR1A RFC3 RAB5C SNRPA1 SYNCRIP SF3B2 SEC24A SAMD9 LMNB1 SOX15 RAB7A FASN UNC45A ETF1 CELF1 CNOT1 NOM1 PABPN1 DSP CNBP ANXA3 USP10 STAT3 CALR MOV10 NUMA1 DPY30 YWHAQ DBNL RPS7 DDB1 PSMD13 AATF RPS10 PNP APOBEC3C AGL CAP1 NIT2 HNRNPM GPI CCT6A DYNC1I2 BAZ1B UPP1 AKT2 ANXA8 RRS1 WASHC4 H1-10 MYH14 BCAR1 PSMD3 SF3A3 SAFB FKBP4 EEA1 LARS1 PRRC2A ARPC4 ANKRD17 IKBIP RARS1 SEC16A PDLIM2 RCN2 API5 PLRG1 LAMA3 ANXA6 ZC3HC1 RNPS1 DEK CAV1 CAPZB RPS20 POLR2B CAPZA1 OPTN MAVS SNRNP40 RRP12 EEF1G DHX37 RPS17 MTA2 TJP2 NFKB2 TPM4 SEC61A1 SMARCC2 HNRNPL ZYX GDI2 SND1 TPI1 ISG15 RBM42 LDHB RBM8A XRN2 ALDH1A3 EIF4G2 RAB3GAP2 BAZ1A RPL31 OAS2 KPNA3 CNN2 PDXK IQGAP1 MYO9B HNRNPUL2 MYO1D ARPC1B NAP1L1 GRWD1 STK10 LDHA EIF3B TAGLN2 EIF3M BOP1 TIGAR PDLIM5 TOR1AIP1 SRPRA SEC23A PKP3 OLA1 SMARCA1 DDX46 ASNS DOCK9 RPL14 SLC25A1 TRIM25 TCP1 EIF4B CSRP1 PAFAH1B2 DSG3 HNRNPR EIF4H RPL19 NUP93 RPS12 HMGA1 SNW1 RPL23A SNU13 MAP7D1 PYCARD DRG1 RAN HELZ2 POLR1B EXOC2 PTBP1 RPS2 CCT2 THRAP3 NMD3 RPS5 STK38 PTBP3 NONO BRIX1 FHL2 NAPA IGF2BP3 LMNA RTCA SDAD1 FBLIM1 SMARCA5 LANCL1 FBL CYFIP1 TSLIG3A MYO6 PSME3 SERBP1 PRPF6 LEMD3 PABPC1 PARP1 CBR1 H1-0 PSMD5 FMR1 CNOT12 BOLA2 POLR1C DIAPH1 YWHAZ WDR77 COIL RANGAP1 HMGA2 SORD DARS1 NAA15 PPP1R18 RPL11 NEDD8 SCFD1 FUBP1 NUP58 RPL22 DDX21 ZFP36L2 CIAO1 AHNAK ABCF1 SH3PXD2A SFPQ PGK1 FRYL LASP1 PPIB TPM3 ARHGDIA MTPN CCDC171 HNRNPF EXOSC3 HNRNPDL NUP153 RBM4 NUP50 PFKP SRP68 MAP4K4 H1-3 PTDSS1 DNM1L COPB1 IPO7 EPS15 EHD4 TRMT10C FERMT1 CTPS1 TRA2B PFDN2 FHL1 VARS1 VTA1 TKT TOP2A OSBPL8 RAB10 SLC25A11 MRPL23 IFIT5 PSMD2 TBL2 RPS21 TSG101 ELAVL1 PSMD1 MAK16 RPL18A DCTPP1 POLDIP3 PFN1 SRSF5 HDLBP MCM3 EIF3I G3BP1 PXN RPS3A NUP85 TOM1L2 HSPB1 MTREX SRRM1 GSK3B RAP1GDS1 DSG2 TNPO1 FARSB NXN GOLGA4 AP3B1 CCT5 TRAM1 CFL1 SACK1A INF2 FXR1 GCN1 PDLIM4 ACAA1 RPL37A GEMIN4 SF3B6 USO1 PAK1IP1 CHLSN PIP4K2C ZFR RPS15A ACAT2 VPS26A PAICS TES DNAJC9 NOL9 TXN PKM CLIC1 GART ANXA2 ARFGAP1 KPNA2 RPL30 HSP90AB1 ACOT7 PRDX5 RPS6 LTA4H ABCF2 ALDH18A1 MYO1B EIF3A WDR1 SUN2 SERPINB2 B3GALT6 LAMC2 RPL5 ILF2 CAPN2 SDCBP GEMIN5 TRIM56 CTNNA1 URB1 ITPRID2 SNRNP200 EDF1 HNRNPK TUBA1B CCT7 GLRX3 VPS4B RBM28 POLR2H RPSA SNRPD2 SNRPD1 IK BICD2 PPP1CB ACIN1 ERLIN1 SRSF3 UBR4 TUBB6 SNRPD3 ARHGAP29 DDX1 DNAJB11 UBXN1 COPA SERPINB5 RPS11 XPO1 TRMT6 TRIP12 DSTN LRRC59 TRA2A METAP1 RPN1 EXOSC10 EIF5B SERPINH1 RPS25 H3C15 ESD PCBP2 NOC3L TNS4 CAPG SQSTM1 SF3B1 GMPS RBM39 ADAR PSMC1 SRP14 HNRNPA3 XRCC6 PTGES3 RPS14 PDS5A YWHAE SMU1 LMF2 MYBBP1A HEATR1 ACLY CMAS CIAPIN1 PPP1CA TRIM14 GTF3C5 EIF3H SBDS TP63 RPL27 HNRNPH3 ARHGEF2 PSMA6 SNRPA HEXIM1 GTF3C1 IFI16 KHSRP GZF1 FAM120A SARNP POLR1A TMOD3 THOC1 GOLGA2 HSD17B12 EFTUD2 C1orf116
Column: supp_gad.306241.117_Supplemental_306241_TableS4.xlsx-Table-1037_common_elements_in_both_IP-KMT2D_and_IP-p63_in_crosslinked_NHEKs
Caption: Supplemental Material

Paper: PMC5830930 (part 3 of 5)
